Paper: PMC12568937
Gene lists read by software from the paper's tables and supplementary files (Rummagene). Names were converted to human gene symbols, whatever the organism studied; row order is not kept.

Column: 41467_2025_Article_64534.nxml-Table_2-Protein
Genes (18): CD28 CD48 CD72 CNTN5 CXCL13 FCMR FCRL1 FCRL3 FCRLB IL5RA LY9 QPCT SEMA4A SEMA7A SLAMF6 SLAMF7 TNFRSF13B TNFSF13B

Column: 41467_2025_64534_MOESM3_ESM.xlsx-Supplementary_Data_3-Unnamed_9
Genes (18): AGER B4GALT7 CCL5 CHAD CXCL16 IFNGR2 IGF1 IGFBP3 MAD2L1BP NGF PLG POMGNT2 SERPINE1 SHH SLITRK1 TLR5 TNFSF13B VAMP2

Column: 41467_2025_64534_MOESM3_ESM.xlsx-Supplementary_Data_4-Unnamed_16
Genes (67): A1BG AMN B2M BGLAP C1R C3 CALCB CCL18 CCL21 CCL22 CD28 CD48 CD72 CD86 CHCHD10 CLSTN1 CNTN5 COMT CR1 CR2 CRTAM CXCL13 DDR1 EPHB6 FCER2 FCN2 FCRL1 FCRL3 FCRLB FRZB GZMA HS6ST1 HSP90B1 IFNLR1 IGFBP4 IL12B IL5RA INSL4 LAG3 LRIG1 LY75 LY9 MAN1A2 MMP12 MZB1 NGF NPPB OSTN PIGR QPCT RNASET2 SEMA4D SEMA7A SIGLEC6 SLAMF6 SLAMF7 TIMD4 TNFRSF13B TNFRSF17 TNFRSF1B TNFRSF9 TNFSF13B TPPP2 TREML2 TXNDC5 VCAM1 XCL1

Column: 41467_2025_64534_MOESM6_ESM.xlsx-Fig_2A-Protein
Genes (9): CD28 CD72 CXCL13 FCMR FCRL1 FCRL3 SEMA4A SEMA7A SLAMF6

Column: 41467_2025_64534_MOESM6_ESM.xlsx-Fig_2B-Protein
Genes (9): CD72 CLSTN1 FCMR FCRL3 IGSF3 SELL SEMA4A SIGLEC6 SLAMF6

Column: 41467_2025_64534_MOESM6_ESM.xlsx-Fig_2C-Protein
Genes (9): B2M CD28 CXCL13 FAM20C FCRL1 FCRL3 FDCSP INSL4 LAG3

Column: 41467_2025_64534_MOESM6_ESM.xlsx-Fig_2D-Protein
Genes (9): CD48 CNTN5 FCRLB IL5RA LY9 QPCT SLAMF7 TNFRSF13B TNFSF13B

Column: 41467_2025_64534_MOESM6_ESM.xlsx-Fig_3-Protein
Genes (33): AGT B2M CD28 CD300LB CD48 CD72 CLSTN1 CNTN5 CXCL13 FAM20C FCMR FCRL1 FCRL3 FCRLB FDCSP GLIPR2 IGSF3 IL5RA INSL4 LAG3 LY9 MARK3 QPCT SELL SEMA4A SEMA7A SERPINA9 SIGLEC6 SLAMF6 SLAMF7 TNFRSF13B TNFRSF4 TNFSF13B

Column: 41467_2025_64534_MOESM6_ESM.xlsx-Fig_4B-Protein
Genes (32): C1QTNF1 CCL21 CD28 CD40LG CD72 CLSTN1 CR2 CRTAM CXCL13 EPHB2 FCMR FCRL1 FCRL3 FDCSP GRN GZMK IFNLR1 IGSF3 LAG3 LSAMP LY9 NPPB SELL SEMA4A SEMA7A SERPINA9 SIGLEC6 SLAMF6 SPOCK2 TNFRSF9 TREML2 VCAM1

Column: 41467_2025_64534_MOESM6_ESM.xlsx-Fig_5A-Unnamed_0
Genes (119): APOA2 B2M B3GNT2 B4GALT1 BARD1 BLNK C1GALT1C1 C1QTNF1 C3 CBX7 CCL18 CCL21 CD14 CD200 CD46 CD48 CD72 CLEC4C CLSTN1 CR1 CR2 CRTAM CSF1R CSRP3 CTSH CXCL13 CXCL16 DNPH1 DPEP2 EFNA4 ENPP2 EPHB2 EPHB6 FAM20B FATE1 FCER2 FCMR FCRL1 FCRL3 FDCSP FERMT3 GALNT1 GM2A GRN GZMA GZMK GZMM HS6ST1 ICAM2 IFI16 IFNLR1 IGF1 IGFBP3 IGFBP4 IGFLR1 IGSF3 IL12B IL17F IL18BP IL27RA INPP5E INSL4 LAG3 LILRA4 LILRB1 LRIG1 LRP1B LY75 LY9 LYZ MAN1A2 MARCKSL1 MGA MGAT2 MINPP1 MMP19 NAGLU NCR3 NPPB NPTX2 PARP1 PCOLCE2 PDGFD PLA2G5 POLD4 POMGNT2 PTGDS QPRT RBP5 RLN3 SCP2D1 SECTM1 SELL SEMA4A SEMA4D SEMA7A SIGLEC6 SLAMF6 SPACA1 SPOCK2 STAMBPL1 SWAP70 TCL1A TIMD4 TNC TNFRSF13B TNFRSF1B TNFRSF4 TNFRSF9 TNFSF15 TNFSF8 TPPP2 TREML2 TXNDC15 UBE2L6 VCAM1 VOPP1 WFIKKN1 YTHDC1

Column: 41467_2025_64534_MOESM6_ESM.xlsx-Fig_5B-Unnamed_0
Genes (28): CALCB CD48 CLSTN1 CNTN5 COMT FCN2 FCRLB FRZB HSP90B1 HSPA13 IFNLR1 IL5RA JTB LY9 MZB1 PCOLCE QPCT RNASET2 SDF2L1 SEMA4A SLAMF6 SLAMF7 TLR5 TMX3 TNFRSF13B TNFRSF17 TNFSF13B TXNDC5

Column: 41467_2025_64534_MOESM6_ESM.xlsx-Fig_5C-Unnamed_0
Genes (44): B2M BGLAP C1R C3 CCL18 CCL21 CCL22 CD28 CD48 CD72 CD86 CLSTN1 CR1 CR2 CRTAM CXCL13 EPHB6 FCER2 FCRL1 FCRL3 GZMA HS6ST1 IFNLR1 IGFBP4 IL12B INSL4 LAG3 LRIG1 LY75 LY9 MAN1A2 MMP12 PIGR SEMA4D SEMA7A SIGLEC6 SLAMF6 TIMD4 TNFRSF1B TNFRSF9 TPPP2 TREML2 VCAM1 XCL1

Column: 41467_2025_64534_MOESM6_ESM.xlsx-Fig_5D-Unnamed_0
Genes (22): CALCB CD48 CD86 CLSTN1 CNTN5 COMT FCN2 FCRLB FRZB HSP90B1 IFNLR1 IL5RA LY9 MZB1 QPCT RNASET2 SLAMF6 SLAMF7 TNFRSF13B TNFRSF17 TNFSF13B TXNDC5

Column: 41467_2025_64534_MOESM6_ESM.xlsx-Supp_Fig_4D-Downregulated_proteins_in_pathway
Genes (8): AGER B4GALT7 CCL5 IFNGR2 NGF SERPINE1 SHH VAMP2

Column: 41467_2025_64534_MOESM6_ESM.xlsx-Supp_Fig_4E-Upregulated_proteins_in_pathway
Genes (5): B2M BARD1 CD28 KAT2A SOCS7

Column: 41467_2025_64534_MOESM6_ESM.xlsx-Supp_Fig_6D-Up_regulated
Genes (7): B2M FGF17 LILRB2 SH2B3 STX1A VCAM1 XRCC1

Column: 41467_2025_64534_MOESM6_ESM.xlsx-Supp_Fig_11D-Downregulated_proteins_in_pathway
Genes (10): BDNF BMP7 CAMP CDH17 GP5 HDAC4 PDGFB PPP2R5D SEMA4B ST3GAL6

Column: 41467_2025_64534_MOESM6_ESM.xlsx-Supp_Fig_12B-Downregulated_proteins_in_pathway
Genes (5): IGF1 IGFBP3 MAD2L1BP PLG SLITRK1

Column: 41467_2025_64534_MOESM6_ESM.xlsx-Supp_Fig_14A-Protein
Genes (417): ABHD14A ABHD14B ABL2 ADAM10 ADAM17 ADAMDEC1 ADAMTS6 AGER ALKAL2 ANKRD46 ANKRD54 ANXA8 APBB3 APEX1 APOA2 APOBEC3G ARHGAP36 ARHGDIA ARMC5 ASIC4 B2M B3GAT3 B3GNT6 B4GALT1 B4GALT5 B4GALT7 BARD1 BCAR3 BCCIP BCL2 BDH2 BDP1 BLNK BMP10 BMP7 BPIFA1 BPTF BRD2 BRDT BRICD5 BRPF1 BRSK2 BSG C10orf105 C1GALT1C1 C1QTNF1 CALN1 CBX7 CCDC167 CCDC50 CCDC90B CCL27 CCL28 CCPG1 CD14 CD1D CD200 CD200R1 CD22 CD4 CD46 CD48 CD72 CD79B CDC42BPB CDKN1A CEACAM3 CEBPG CELF2 CERS5 CHAD CHEK2 CHST6 CILP CLEC2D CLEC7A CLPSL2 CLSTN1 CLSTN3 CMA1 CNTN5 COA3 COCH COL11A2 CPN1 CR1 CR2 CRIM1 CRIPT CRTAM CSF1 CSF1R CSNK1D CSNK2A2 CST4 CTSH CXCL14 CXCL16 CYB5A CYB5R1 CYB5R2 CYTH2 DBI DCBLD1 DCK DDIT4 DDX39B DIMT1 DKK1 DKK2 DKK4 DMKN DNAJC19 DNPH1 DSCAM ECEL1 EDF1 EDN1 EFNA4 EFNB3 EGLN1 EIF4EBP1 ENPP2 ENTPD1 ENTREP1 EPHA10 EPHB6 ERH ERO1B ETNK1 EVL EWSR1 FABP12 FAM20B FATE1 FAXDC2 FBL FCER2 FCGR1A FCMR FCRL1 FCRL3 FERMT3 FGF3 FGF5 FGFR3 FLRT1 FLT1 GAL GDF10 GDF3 GDF7 GFRA3 GMEB2 GRAP GRN GZMA GZMM H1-2 H2AC25 H2AZ1 H2BC26 H3C1 HDAC8 HDGFL2 HEPHL1 HMG20A HMG20B HMGB1 HNRNPA1 HNRNPA2B1 HNRNPD HNRNPDL HNRNPK HNRNPM HRK HS6ST1 HSF1 ICAM2 IER3 IFI16 IFNGR2 IFNLR1 IGFLR1 IGSF3 IGSF8 IL11 IL15RA IL17F IL18BP IL21R IL22RA1 IL27RA IL4 ILF3 IRF4 ITM2A JUND KCTD5 KIF16B KLRC4 KYNU LAG3 LAMTOR2 LCK LDLRAD4 LEMD1 LILRA4 LILRB1 LMAN2 LRCH4 LRFN2 LRP1B LRP2 LRP8 LTA LY6G6C LY75 LY9 MAD1L1 MAMDC2 MAN1A2 MAPK13 MARCKSL1 MASP1 MBD4 MCM6 MEF2C MFNG MFRP MINPP1 MMP17 MMP19 MMRN2 MPG MRPL52 MST1R MTMR1 NAB2 NAGK NAGPA NCR3 NDNF NETO1 NGF NISCH NPNT NPPA NSF NUCLEOLIN OIT3 OLFM4 OPTC OTUB2 P2RX6 P3H1 PABPN1 PARP1 PCDH8 PCDH9 PCOLCE2 PDGFD PECAM1 PGR PI15 PIAS4 PKDCC PLA2G2C PLA2G5 PLG PNPLA2 POLD4 POLE3 PPIB PPP4R3A PQBP1 PRC1 PRKCZ PRNP PRRG1 PSMA2 PSMB2 PSMB5 PTH1R PTPN13 PTPRJ PUF60 PYCR2 QPCT RAB39B RABIF RBBP4 RBM17 RBM23 RECQL REG4 RGS1 RGS5 RLN3 RNASE10 RNASE6 RNF148 RNF41 RORB RPL12 RPL30 RPRD1B RPS19 RPS3 RPS4X RPS5 RRM2B SAMHD1 SAP18 SATB1 SAXO6 SAYSD1 SCARF2 SELENOH SELL SEMA3B SEMA4A SEMA4D SEMA7A SEPTIN6 SERF1A SERPINE1 SHC4 SHH SIGLEC11 SIGLEC6 SIGLEC8 SIRPB2 SLAMF6 SLC14A1 SLC25A18 SLITRK3 SLITRK6 SMC3 SMNDC1 SNRPA SNRPB2 SNRPD2 SNU13 SOD1 SPOCK2 SPSB1 SPTLC2 SRSF7 SSRP1 ST3GAL2 ST6GAL1 STAMBPL1 STMN4 SWAP70 TBP TCEA1 TCEA2 TCL1A TCL1B TDP1 TENM2 TGFB1 THRA TIMD4 TK1 TLE5 TMED2 TMEM132C TMEM132D TMPO TMPRSS15 TNC TNFAIP6 TNFRSF10A TNFRSF10B TNFRSF10D TNFRSF13B TNFRSF1B TNFRSF8 TNFRSF9 TNFSF15 TNFSF18 TNFSF8 TNRC6B TOP1 TPO TRAPPC3 TRAPPC4 TREML2 TRIB2 TSSC4 TSTD1 UBE2E1 UTS2B VAMP2 VCAM1 VIT VOPP1 VRK1 VSIG10 WDR5 WFDC3 WFDC8 WFIKKN1 WSCD2 YBX1 YBX2 YEATS4 YTHDC1 YWHAQ YY1 ZNF175 ZNF264 ZNF34 ZNF526 ZPBP

Column: 41467_2025_64534_MOESM6_ESM.xlsx-Supplementary_Figure_14B-protein
Genes (19): A1BG AMN B2M CCL21 CD28 CD72 CHCHD10 CXCL13 DDR1 FCER2 FCRL1 FCRL3 INSL4 LAG3 MAN1A2 NGF NPPB OSTN TNFRSF9
